Paper: PMC8213239
Source: Rummagene, which extracts columns of genes from supplementary tables. Genes are given as human symbols even where the study used another organism, and not in the table's order.

Column: medi-100-e26105.nxml--Gene
Caption: identify potential causal mutations, a next-generation sequencing analysis was performed. Mutations were detected in NF**1**  Next-generation sequencing analysisNF1AXIN2CHEK2DNMT3AKMT2DRB1
Genes (6): KMT2D RB1 DNMT3A CHEK2 AXIN2 NF1
